Paper: PMC7610593 (part 1 of 2)
Gene lists read by software from the paper's tables and supplementary files (Rummagene). Names were converted to human gene symbols, whatever the organism studied; row order is not kept.

Column: EMS117746-supplement-Fig_3.xlsx-fig_3e-SYMBOL
Genes (665): AARSD1, AATF, ABCC3, ABHD15, ABI3, ABR, ACACA, ACADVL, ACAP1, ACBD4, ACLY, ACOX1, ACSF2, ACTG1, ADORA2B, ADPRM, AFMID, AKAP1, AKAP10, ALDH3A2, ALDOC, ALKBH5, ALYREF, AMZ2, ANAPC11, ANKFY1, ANKRD13B, ANKRD40, AP2B1, APPBP2, ARHGAP23, ARHGAP27, ARHGDIA, ARL16, ARL17A, ARL17B, ARL4D, ARMC7, ARRB2, ARSG, ASPSCR1, ATAD5, ATP2A3, ATP5MC1, ATP5PD, ATP6V0A1, ATPAF2, ATXN7L3, AURKB, B9D1, BACC1, BAHCC1, BAIAP2, BCAS3, BECN1, BIRC5, BLMH, BLTP2, BPTF, BRCA1, BRIP1, C17orf100, C17orf58, C17orf67, C17orf75, C1QBP, C1QL1, C1QTNF1, CACNB1, CALCOCO2, CAMKK1, CAMTA2, CANT1, CASC3, CASKIN2, CBX1, CBX2, CBX4, CBX8, CCDC137, CCDC144A, CCDC43, CCDC47, CCDC57, CCL5, CCT6B, CD68, CDC27, CDC42EP4, CDC6, CDK12, CDK3, CDK5R1, CDK5RAP3, CDR2L, CDRT4, CENPV, CEP112, CEP131, CEP95, CHD3, CHMP6, CHRNB1, CISD3, CLTC, CLUH, CNP, CNTNAP1, CNTROB, COA3, COASY, COG1, COIL, COL1A1, COPRS, COPS3, COPZ2, COX10, COX11, CPD, CRK, CRLF3, CSNK1D, CTC1, CTDNEP1, CTNS, CUEDC1, CWC25, CXCL16, CYB561, CYB5D1, CYB5D2, CYBC1, CYTH1, DBF4B, DCAF7, DCAKD, DCXR, DDX42, DDX5, DDX52, DERL2, DGKE, DHRS11, DHRS13, DHRS7B, DHX33, DHX40, DHX58, DHX8, DLG4, DNAAF19, DNAJC7, DPH1, DRG2, DUS1L, DUSP14, DUSP3, DVL2, DYNLL2, EFNB3, EFTUD2, EIF1, EIF4A1, EIF4A3, EIF5A, ELAC2, ELP5, EMC6, EME1, ENDOV, ENGASE, EPN2, ERAL1, ERBB2, ERN1, ETV4, EVI2A, EVI2B, EXOC7, EZH1, FAM117A, FAM171A2, FAM222B, FASN, FBF1, FBXL20, FDXR, FKBP10, FLCN, FLII, FLOT2, FMNL1, FN3K, FN3KRP, FOXK2, FOXO3B, FTSJ3, FXR2, FZD2, G6PC3, GAA, GABARAP, GALK1, GAS7, GDPD1, GEMIN4, GGA3, GGNBP2, GHDC, GID4, GIT1, GJC1, GLOD4, GNA13, GNGT2, GOSR1, GOSR2, GPATCH8, GPS1, GPS2, GRB2, GRN, H3-3B, HDAC5, HEATR6, HELZ, HES7, HEXD, HEXIM1, HEXIM2, HGS, HIC1, HOXB13, HOXB2, HOXB3, HOXB4, HOXB5, HOXB6, HOXB7, HOXB8, HOXB9, HROB, HS3ST3A1, HS3ST3B1, IFI35, IFT20, IGF2BP1, IGFBP4, INPP5K, INTS2, ITGA3, ITGAE, ITGB3, ITGB4, JMJD6, JUP, KANSL1, KAT2A, KAT7, KCNAB3, KCTD11, KCTD2, KDM6B, KIAA0753, KIF18B, KIF1C, KLHL11, KPNA2, KPNB1, KRABD2, KRT10, KRT15, KRT17, KRT34, KRTAP1-5, KRTAP2-3, LASP1, LGALS3BP, LGALS9, LIAT1, LIG3, LLGL1, LOC728392, LRRC37A, LRRC37A2, LRRC37A3, LRRC37B, LRRC45, LRRC46, LRRC59, LSM12, LUC7L3, LYRM9, MAFG, MAP2K3, MAP2K4, MAP3K14, MAP3K3, MAPK7, MBTD1, MED1, MED11, MED13, MED24, MED31, MED9, METRNL, METTL16, METTL23, METTL2A, MFAP4, MFSD11, MGAT5B, MIEF2, MIEN1, MIF4GD, MILR1, MINK1, MIS12, MKS1, MLLT6, MLX, MMD, MNT, MPDU1, MPP2, MPP3, MPRIP, MRC2, MRM1, MRPL10, MRPL12, MRPL27, MRPL38, MRPL45, MRPS23, MRPS7, MSI2, MSL1, MTMR4, MTNAP1, MXRA7, MYBBP1A, MYH10, MYO18A, MYO19, MYO1C, NAA38, NAGLU, NARF, NAT9, NBR1, NCOR1, NDEL1, NEURL4, NF1, NFE2L1, NHERF1, NKIRAS2, NLE1, NLGN2, NLK, NLRP1, NME1, NME1-NME2, NME2, NMT1, NOG, NOL11, NPEPPS, NPLOC4, NR1D1, NSF, NSRP1, NT5C, NT5C3B, NT5M, NUFIP2, NUP85, NUP88, OGFOD3, ORMDL3, OSBPL7, OVCA2, OXLD1, P2RX5, P4HB, PAFAH1B1, PCGF2, PCTP, PCYT2, PDK2, PELP1, PEMT, PER1, PEX12, PFAS, PFN1, PGAP3, PGS1, PHB1, PHF12, PHF23, PIGL, PIGS, PIGW, PIP4K2B, PITPNA, PITPNC1, PLCD3, PLD2, PLD6, PLEKHH3, PLEKHM1, PLSCR3, PMP22, PNPO, POLDIP2, POLG2, POLR2A, PPM1D, PPP1R9B, PRKAR1A, PRKCA, PROCA1, PRPF8, PRPSAP1, PRPSAP2, PRR11, PSMB3, PSMB6, PSMC3IP, PSMC5, PSMD11, PSMD12, PSMD3, PSME3, PTRH2, PYCR1, QTGAL, RAB34, RAB40B, RAB5C, RABEP1, RAC3, RAD51C, RAD51D, RAI1, RANGRF, RAP1GAP2, RAPGEFL1, RARA, RASL10B, RDM1, RECQL5, RFFL, RFNG, RHBDF2, RHOT1, RNASEK, RNF135, RNF167, RNF213, RNFT1, RPA1, RPAIN, RPH3AL, RPL19, RPL23, RPL23A, RPL26, RPL27, RPL38, RPS6KB1, RPTOR, RSAD1, RSKR, RUNDC1, SACK1G, SAP30BP, SARM1, SAT2, SCO1, SCPEP1, SCRN2, SDF2, SEC14L1, SECTM1, SENP3, SGSH, SGSM2, SHMT1, SHPK, SIRT7, SKA2, SLC16A13, SLC16A3, SLC16A5, SLC16A6, SLC25A10, SLC25A11, SLC25A19, SLC25A35, SLC25A39, SLC26A11, SLC35B1, SLC38A10, SLC38A12, SLC39A11, SLC43A2, SLC46A1, SLFN11, SLFN5, SMARCD2, SMARCE1, SMCR8, SMG6, SMG8, SMURF2, SMYD4, SNF8, SNX11, SOCS3, SOCS7, SOX9, SP2, SPAG5, SPAG7, SPAG9, SPATA20, SPECC1, SPHK1, SPOP, SREBF1, SRP68, SRR, SRSF1, SRSF2, SSH2, STARD3, STAT3, STAT5B, STRADA, STX8, STXBP4, SUMO2, SUPT4H1, SUPT6H, SUZ12, SYNGR2, SYNRG, TACO1, TADA2A, TAF15, TANC2, TAOK1, TAX1BP3, TBC1D16, TBC1D3, TBC1D3C, TBC1D3F, TBC1D3H, TBCD, TBKBP1, TBX2, TEFM, TEN1, TEX2, THRA, TIMM22, TIMP2, TK1, TLCD1, TLCD2, TLCD3A, TLK2, TMC6, TMEM101, TMEM102, TMEM106A, TMEM107, TMEM11, TMEM256, TMEM97, TMEM98, TMUB2, TNFAIP1, TNFSF12, TNFSF13, TNRC6C, TOB1, TOM1L1, TOM1L2, TOP2A, TOP3A, TP53, TP53I13, TRAF4, TRAPPC1, TRIM16, TRIM25, TRIM37, TRIM65, TRPV2, TSEN54, TSPAN10, TSR1, TTC19, TTLL6, TUBD1, TUBG1, TUBG2, TVP23B, TVP23C, TVP23C-CDRT4, TXNDC17, UBALD2, UBB, UBE2G1, UBE2O, UBE2Z, UBTF, ULK2, UNC119, UNK, USP22, USP32, USP36, UTP18, UTP6, VAMP2, VAT1, VCF1, VEZF1, VMA12, VMP1, VPS25, VPS53, WBP2, WDR45B, WDR81, WIPF2, WIPI1, WNK4, WNT3, WRAP53, WSB1, XAF1, XYLT2, YPEL2, YWHAE, ZBTB4, ZNF18, ZNF207, ZNF232, ZNF286A, ZNF287, ZNF594, ZNF624, ZNF652, ZNF830, ZNHIT3, ZSWIM7, ZZEF1

Column: EMS117746-supplement-Fig_1.xlsx-Fig_1b_right-Gene
Genes (1593): AAAS, AATF, ABCF1, ABLIM2, ABRAXAS1, ABT1, ACAD9, ACIN1, ACO2, ACTL6A, ACTR1A, ACTR8, ADAR, ADH5, ADPRS, ADRM1, AFF3, AFF4, AHCTF1, AHNAK, AIFM1, AIPL1, AJUBA, AKIP1, AKIRIN2, AKT1S1, ALG2, ALMS1, ALOX5, ALYREF, ANAPC1, ANAPC10, ANAPC11, ANAPC15, ANAPC2, ANAPC4, ANAPC5, ANG, ANKHD1, ANKRD17, ANKRD23, ANKRD49, ANLN, ANO7, ANP32A, ANP32B, APAF1, APBB1, APBB2, APC, API5, APOA1, APOBEC3A, AQR, ARAP1, ARGLU1, ARID1A, ARID2, ARID4B, ARID5A, ARL2, ARL3, ARL4C, ARVCF, ASF1A, ASF1B, ASH2L, ASPM, ASRGL1, ASXL2, ATF1, ATF4, ATMIN, ATP23, ATP5F1A, ATPAF2, AUNIP, AURKAIP1, AXIN2, BAG1, BAG6, BANP, BAP1, BAZ1B, BAZ2A, BCAS2, BCCIP, BCL2L1, BCL2L13, BCL3, BCL6, BCLAF1, BDP1, BIRC2, BIRC5, BIRC6, BLM, BLZF1, BMAL2, BMS1, BNIP1, BOD1, BOP1, BORA, BRCC3, BRF1, BRF2, BRIX1, BRMS1, BSPRY, BTD, BUB3, BUD13, BUD23, BUD31, BYSL, C17orf58, C1QBP, C1orf52, CACTIN, CAD, CALB1, CALCOCO2, CALML6, CAMTA1, CAMTA2, CAND1, CASC3, CASP8AP2, CBFA2T2, CBFB, CBX4, CC2D1B, CCDC42, CCDC50, CCNA2, CCNB1, CCNB2, CCNC, CCND1, CCND2, CCND3, CCNDBP1, CCNE2, CCNH, CCNL2, CCNT1, CCT2, CCT4, CCT5, CD2BP2, CDAN1, CDC123, CDC14A, CDC16, CDC23, CDC25A, CDC25B, CDC25C, CDC27, CDC34, CDC45, CDC5L, CDC73, CDCA4, CDCA5, CDCA7, CDCA7L, CDCA8, CDK5R2, CDKN2AIP, CDT1, CDYL, CEBPZ, CECR2, CELF6, CENPA, CENPE, CENPI, CENPK, CENPL, CENPM, CENPN, CENPP, CENPU, CENPW, CEP120, CEP152, CEP250, CEP290, CEP43, CEPT1, CERKL, CERS2, CERT1, CFAP43, CHAF1A, CHAF1B, CHCHD1, CHD2, CHD3, CHD6, CHD8, CHMP1A, CHMP3, CHTF18, CHTF8, CIAPIN1, CIRSR, CIZ1, CKAP2, CKAP5, CLASP1, CLASRP, CLDN19, CLEC3B, CLNS1A, CLP1, CLPX, CLTC, CMPK1, CMTR1, CNOT2, CNOT3, CNOT8, CNOT9, CNTROB, COG3, COIL, COPG1, COPS2, COPS3, COPS5, COPS6, COPS8, COQ7, COX4I1, CPM, CPSF1, CPSF2, CPSF3, CPSF4, CPSF6, CRADD, CRBN, CRCP, CREB3L2, CREBRF, CRK, CROCC, CRY1, CRYGC, CSE1L, CSRNP1, CSRNP2, CSTF1, CSTF3, CTC1, CTCF, CTDP1, CTDSP1, CTDSP2, CTH, CTNNB1, CTNNBL1, CTNND1, CTR9, CUL1, CUL3, CUTC, CUX2, CWC15, CWC22, CWC27, CXCL8, CXXC1, CYP26B1, DACH1, DACT1, DAP3, DAZL, DBF4, DBF4B, DBR1, DCAF1, DCLRE1B, DCP1A, DCP2, DCPS, DCTN2, DCTN3, DCTN4, DDB1, DDIAS, DDN, DDX1, DDX11, DDX19A, DDX19B, DDX21, DDX23, DDX24, DDX27, DDX39B, DDX41, DDX46, DDX47, DDX5, DDX50, DDX51, DDX54, DDX56, DECR1, DEDD, DEK, DESI1, DGCR6, DGCR6L, DGCR8, DHX15, DHX16, DHX33, DHX8, DIMT1, DIS3, DIS3L2, DISP3, DKC1, DLD, DLGAP5, DLST, DLX2, DMAP1, DMC1, DNA2, DNAJA3, DNAJC8, DNMT3B, DNTTIP1, DNTTIP2, DOCK7, DONSON, DPH3, DR1, DRAP1, DRD1, DRG1, DSCC1, DSN1, DTL, DUSP11, DUSP4, DUT, DYNC1H1, DYNC1I2, DYNC1LI1, E2F3, E4F1, EAF1, EBF1, EBNA1BP2, ECD, ECSIT, ECT2, EEF1D, EEFSEC, EFTUD2, EHMT1, EHMT2, EI24, EIF1AD, EIF2B5, EIF2S1, EIF3A, EIF3G, EIF4A3, EIF4E, EIF4ENIF1, EIF4G3, EIF6, ELAC2, ELAVL1, ELF2, ELK1, ELL, ELL2, ELOA, ELOB, ELP2, ELP4, ELP5, EMG1, ENO1, EPAS1, EPC2, ERCC1, ERCC2, ERCC3, ERCC6, ERCC6L, EREG, ERH, ESCO2, ESF1, ESPL1, ESS2, EVX2, EWSR1, EXO1, EXOSC2, EXOSC3, EXOSC4, EXOSC5, EXOSC6, EXOSC8, EXOSC9, FAM32A, FANCB, FANCE, FANCG, FASLG, FBL, FBXO5, FBXW11, FBXW5, FCF1, FDPS, FEN1, FERMT2, FES, FEV, FGF12, FGF14, FIP1L1, FKBP6, FKTN, FLCN, FMR1, FNBP4, FOSB, FOXB2, FOXD1, FOXE1, FOXE3, FOXF2, FOXH1, FOXJ3, FOXK1, FOXM1, FOXO1, FOXR1, FRA10AC1, FRG1, FTSJ3, FUBP1, FYB1, FYRD1, G3BP1, GABPA, GABPB1, GAPDH, GAR1, GAS2, GAS2L2, GAS6, GATA5, GBP4, GCK, GEM, GEMIN2, GEMIN6, GEMIN8, GFI1B, GINS1, GINS2, GINS3, GINS4, GLE1, GLIS1, GLRX5, GMEB1, GMNN, GNB5, GNL2, GNL3, GNL3L, GPATCH1, GPBP1L1, GPI, GPKOW, GPS1, GPS2, GPSM1, GRB2, GSPT1, GSTP1, GTF2A1, GTF2A2, GTF2B, GTF2E1, GTF2E2, GTF2F2, GTF2H1, GTF2H3, GTF2H4, GTF3A, GTF3C1, GTF3C2, GTF3C4, GTF3C5, GTPBP10, GTPBP4, GTPBP8, GTSE1, GZMA, H1-0, H1-1, H1-10, H1-3, H1-4, H2AC11, H2AC12, H2AC4, H2AC6, H2BC11, H3-4, H3C1, H4C1, HADH, HAUS1, HAUS3, HAUS4, HAUS5, HAUS7, HAUS8, HCFC1, HCFC2, HDAC3, HDAC8, HDGFL2, HDLBP, HEATR1, HECTD1, HELLS, HELT, HES5, HGF, HINFP, HINT1, HIRA, HJURP, HKDC1, HMGCS1, HNF1A, HNRNPA1, HNRNPD, HNRNPDL, HNRNPH1, HNRNPH3, HNRNPK, HNRNPL, HNRNPM, HNRNPR, HNRNPU, HNRNPUL2, HOMEZ, HORMAD2, HOXC10, HOXC12, HOXC8, HOXD11, HOXD8, HOXD9, HRAS, HSP90AA1, HSPA5, HSPA9, HSPB7, HTATSF1, HTT, HUWE1, HYPK, IARS1, ICE2, IDH3G, IFIH1, IGFALS, IK, IL12A, IL37, ILF2, ILF3, IMP3, IMPDH1, INCENP, ING1, ING5, INHA, INO80B, INO80E, INTS11, INTS12, INTS13, INTS2, INTS3, INTS4, INTS5, INTS6, INTS8, INTS9, IP6K2, IP6K3, IPMK, IPO11, IPO13, IPO7, IRF4, ISCU, ISG20L2, IST1, ISX, ISY1, ITGAV, IWS1, JADE2, JAZF1, JMJD6, JUN, KANSL1, KANSL1L, KANSL2, KANSL3, KARS1, KAT2B, KAT5, KAT8, KCNIP3, KCTD11, KDM2A, KDM8, KHDRBS3, KHSRP, KIF11, KIF15, KIF18A, KIF20A, KIF22, KIF23, KIF3B, KIF4B, KIFC1, KLF10, KLF7, KLHL41, KLLN, KNL1, KPNA4, KPNA6, KPNB1, KRR1, KYNU, LAP3, LARP6, LAS1L, LCORL, LEF1, LHX8, LIG1, LIN28A, LIN28B, LMO4, LRP1, LRRC10, LRRC59, LSG1, LSM10, LSM11, LSM2, LSM4, LSM5, LSM7, LTF, LTV1, LUC7L2, LUC7L3, LUZP4, LYRM4, LZTS1, M1AP, MAD2L1, MAD2L1BP, MAD2L2, MAF1, MAFA, MAGI3, MAK16, MAN1A2, MAPKAP1, MAPKAPK5, MAPRE1, MAPRE3, MARF1, MAU2, MAX, MBD4, MBD5, MBNL1, MBTD1, MCL1, MCM3, MCM4, MCM5, MCM6, MCM7, MCM8, MCMBP, MCRS1, MCTS1, MDFIC, MDK, MDN1, MEAF6, MED1, MED11, MED12, MED14, MED17, MED18, MED19, MED20, MED21, MED22, MED24, MED26, MED27, MED28, MED30, MED31, MED4, MED6, MED7, MED8, MED9, METTL1, METTL14, METTL3, MFN2, MGA, MGRN1, MIF4GD, MIS18BP1, MITD1, MLH3, MMS22L, MNAT1, MOCS2, MORF4L2, MPHOSPH10, MPHOSPH6, MPLKIP, MRPL19, MRPL40, MRPL41, MRPS14, MRPS15, MRPS23, MRTO4, MSH3, MSI1, MSL2, MSRA, MTBP, MTDH, MTG1, MTPAP, MTPN, MUL1, MUS81, MYBBP1A, MYBL2, MYC, MYCBP, MYCL, MYF6, MYRF, MYSM1, MZF1, NAA10, NAA20, NAA38, NABP2, NACA, NAP1L1, NAP1L2, NAPRT, NAT10, NBN, NCAPD2, NCAPD3, NCAPG, NCAPG2, NCAPH, NCAPH2, NCBP1, NCBP2, NCDN, NCOA6, NCOR1, NCOR2, NDE1, NDOR1, NDUFA13, NDUFAF6, NDUFB6, NEDD1, NEDD4, NELFA, NELFB, NELFE, NEMF, NFATC2IP, NFRKB, NFU1, NFYA, NFYB, NFYC, NGDN, NGRN, NHP2, NIFK, NIP7, NIPBL, NKAP, NKX3-2, NLE1, NMD3, NOB1, NOBOX, NOC2L, NOC3L, NOC4L, NOL10, NOL11, NOL12, NOL6, NOL7, NOL8, NOL9, NOLC1, NOP14, NOP16, NOP2, NOP53, NOP56, NOP58, NOX5, NR0B1, NR2C2AP, NR2F2, NR3C2, NR4A2, NRF1, NSFL1C, NSMCE1, NSMCE2, NSMCE3, NSMF, NSRP1, NTMT1, NUBP2, NUCLEOLIN, NUDC, NUDT16, NUDT21, NUF2, NUFIP1, NUMA1, NUMB, NUP107, NUP133, NUP155, NUP160, NUP214, NUP35, NUP43, NUP50, NUP54, NUP58, NUP62, NUP62CL, NUP85, NUP88, NUP93, NVL, NXF1, NXT1, OAS2, OAZ3, OGA, OGFR, OGT, OIP5, ORC3, ORC6, PA2G4, PABPC1, PABPN1, PAF1, PAFAH1B1, PAK1IP1, PAPOLA, PARD6A, PARD6G, PARP16, PARP3, PARP4, PAX4, PAXIP1, PCBP1, PCBP2, PCF11, PCGF6, PCNA, PCNT, PDCD11, PDCD2, PDCD6, PDE1B, PDE4DIP, PDGFC, PDPN, PDS5A, PELI1, PELP1, PER3, PERP, PES1, PFDN5, PFN1, PHAX, PHB1, PHB2, PHIP, PHTF1, PICALM, PID1, PIK3CB, PIK3R5, PIP4K2C, PIWIL1, PIWIL4, PKD1, PKD2, PLRG1, PMF1, PNO1, PNPLA7, PNPT1, POLA1, POLA2, POLD1, POLD2, POLD3, POLDIP3, POLE2, POLI, POLL, POLQ, POLR1A, POLR1B, POLR1C, POLR1E, POLR1F, POLR1G, POLR1H, POLR2A, POLR2B, POLR2C, POLR2D, POLR2E, POLR2G, POLR2H, POLR2I, POLR2L, POLR3A, POLR3B, POLR3C, POLR3D, POLR3E, POLR3H, POLR3K, POMP, POP1, POP4, POP5, POP7, POT1, POU5F1B, PPAN, PPIE, PPIL2, PPIL3, PPIL4, PPM1A, PPP1CA, PPP1CB, PPP1CC, PPP1R12A, PPP1R15A, PPP1R26, PPP1R7, PPP1R8, PPP4C, PPP4R2, PPP4R3B, PPWD1, PRAC1, PRC1, PRDM15, PRDM16, PRDM4, PRDM9, PRDX1, PREB, PRELID1, PRICKLE1, PRIM1, PRIM2, PRKAG1, PRKAR1A, PRKAR2B, PRKRIP1, PRMT1, PRMT5, PRMT6, PROP1, PRPF18, PRPF19, PRPF3, PRPF31, PRPF38A, PRPF38B, PRPF4, PRPF6, PRPF8, PRRC2A, PRX, PSEN1, PSEN2, PSIP1, PSMA1, PSMA2, PSMA3, PSMA4, PSMA5, PSMA6, PSMA7, PSMB1, PSMB2, PSMB3, PSMB4, PSMB5, PSMB6, PSMB7, PSMC2, PSMC3, PSMC6, PSMD1, PSMD10, PSMD11, PSMD12, PSMD13, PSMD14, PSMD2, PSMD3, PSMD4, PSMD5, PSMD6, PSMD7, PSME1, PSME3, PSMF1, PTBP1, PTGES2, PTMS, PTP4A1, PTPN11, PTPN23, PTPRR, PTTG1, PUF60, PURA, PUS1, PWP1, PWP2, PYGO1, QSOX2, R3HDM2, RAB35, RABGAP1L, RACGAP1, RAD17, RAD21, RAD23A, RAD50, RAD51, RAD51C, RAD51D, RAD54B, RAD54L, RAE1, RALB, RAN, RANBP2, RANBP9, RANGAP1, RARA, RASSF2, RASSF7, RB1CC1, RBBP5, RBBP6, RBBP7, RBBP8, RBL2, RBM12, RBM14, RBM17, RBM19, RBM22, RBM25, RBM27, RBM28, RBM39, RBM48, RBM5, RBM6, RBM8A, RBMX, RBMXL1, RBX1, RCC1, RCC2, RCL1, RCOR1, RECQL4, RELA, REST, REV3L, REXO2, RFC2, RFC3, RFC5, RFWD3, RFX5, RFXANK, RGS7, RHOA, RHOC, RLIM, RMI1, RMI2, RNASEH2B, RNASEH2C, RNF10, RNF111, RNF13, RNF14, RNF168, RNF20, RNF212, RNF4, RNF40, RNF7, RNF8, RNGTT, RNMT, RNPC3, RNPS1, RPA1, RPA2, RPA3, RPAIN, RPAP1, RPAP2, RPF1, RPF2, RPN2, RPP14, RPP21, RPP25L, RPP30, RPP38, RPP40, RPRD1A, RPRD1B, RPRM, RPS19BP1, RRAGA, RRAGC, RRM1, RRM2, RRM2B, RRN3, RRP1, RRP12, RRP15, RRP9, RRS1, RTEL1, RUFY2, RUNX2, RUVBL1, RUVBL2, RXRA, RXRB, S100P, S100PBP, SACK1A, SACK1D, SAE1, SAFB, SAMD4B, SAP18, SAP30, SAP30BP, SARNP, SART1, SART3, SASS6, SAXO6, SBDS, SCAF1, SCAF4, SCAI, SDAD1, SDHAF2, SDR9C7, SEC13, SEH1L, SELENBP1, SENP6, SEPTIN12, SERPINB9, SESN2, SETD1A, SETD1B, SETD2, SETD7, SETDB1, SF1, SF3A1, SF3A2, SF3A3, SF3B2, SF3B3, SF3B5, SFI1, SFN, SFSWAP, SGO1, SGO2, SH3BGRL3, SH3D19, SH3GLB2, SHOX2, SHQ1, SIM1, SIRT6, SIRT7, SIX5, SKA1, SKA3, SKIC2, SKP2, SLC25A26, SLC2A1, SLC30A9, SLC35A2, SLC7A6OS, SLU7, SMAP2, SMARCAD1, SMARCB1, SMARCC2, SMARCD1, SMC2, SMC3, SMC4, SMC6, SMCHD1, SMG5, SMG6, SMG7, SMNDC1, SMYD1, SNAI3, SNAP29, SNAPC1, SNAPC2, SNAPC4, SNAPC5, SNCA, SNIP1, SNRNP200, SNRNP25, SNRNP27, SNRNP35, SNRNP40, SNRNP48, SNRNP70, SNRPA1, SNRPB, SNRPC, SNRPD2, SNRPD3, SNU13, SNUPN, SNW1, SOD1, SOHLH1, SON, SOX10, SOX2, SOX4, SP1, SP110, SP2, SP4, SP5, SP9, SPATA24, SPC24, SPC25, SPDEF, SPDL1, SPDYA, SPECC1L, SPRTN, SRA1, SREBF1, SRF, SRFBP1, SRP54, SRP72, SRRM1, SRRM2, SRRT, SRSF1, SRSF10, SRSF11, SRSF2, SRSF3, SRSF4, SRSF7, SSRP1, SSU72, SSX2IP, STAMBP, STAT6, STMN1, STN1, STPG1, STRAP, STRBP, STRIP1, STRN3, STUB1, STXBP3, SUDS3, SUGP2, SUGT1, SUPT16H, SUPT3H, SUPT4H1, SUPT5H, SUPT6H, SUPV3L1, SURF6, SYAP1, SYCE2, SYF2, SYMPK, SYNCRIP, TACC3, TADA2A, TADA3, TAF10, TAF11, TAF12, TAF13, TAF1A, TAF1B, TAF3, TAF4, TAF5, TAF6, TAF6L, TAF7, TAF8, TARDBP, TBL1XR1, TBL3, TBX10, TBX15, TBX21, TBX3, TBX6, TCEA2, TCEA3, TCEAL4, TCEAL5, TCERG1, TCOF1, TCP1, TEAD1, TELO2, TEN1, TENT4A, TERF1, TERT, TET1, TET2, TEX10, TFAP2C, TFAP4, TFDP1, TFEB, TFIP11, TFPT, TGS1, THAP1, THAP11, THAP12, THAP2, THOC1, THOC2, THOC5, THOC6, THOC7, THRSP, TICRR, TIGD1, TIGD6, TIMELESS, TINF2, TIPARP, TIPIN, TJAP1, TMCO6, TNIP1, TNPO3, TOE1, TONSL, TOP2A, TOP3A, TOP3B, TOPBP1, TOR1B, TOX2, TOX4, TP53, TP53TG5, TPD52L1, TPP2, TPT1, TPX2, TRA2A, TRA2B, TRAF6, TREX1, TREX2, TRIAP1, TRIM41, TRIM7, TRIM8, TRIP13, TRMT10C, TRMT5, TRMT6, TRNAU1AP, TSC22D1, TSC22D4, TSEN2, TSEN34, TSEN54, TSFM, TSG101, TSR1, TTF1, TTF2, TTLL10, TUBA1A, TUBB, TUBB3, TUBB4B, TUBD1, TUBG1, TUBGCP2, TUBGCP3, TUBGCP4, TUBGCP5, TUBGCP6, TWIST1, TWIST2, TXN2, TXNL1, TXNL4A, U2AF1, U2AF2, UBA2, UBA3, UBA5, UBE2A, UBE2C, UBE2N, UBE2Z, UBIAD1, UBR2, UBR4, UBR5, UBTF, UBXN1, UBXN4, UFD1, UFL1, UHRF1, UPF1, UPF3B, URB1, URB2, URI1, USP11, USP15, USP36, USP37, USP39, USP4, USP48, USP8, UTP11, UTP14A, UTP15, UTP18, UTP20, UTP23, UTP3, UTP4, UTP6, UXT, VAX2, VBP1, VCP, VCPIP1, VDR, VEZF1, VEZT, VPS25, VPS26C, VPS36, VPS72, WBP11, WDHD1, WDR12, WIPI2, WRAP53, WTAP, WWC1, WWTR1, XAB2, XPA, XPO1, XPO5, XRCC4, XRCC5, XRCC6, XRN2, YARS1, YEATS4, YLPM1, YTHDC1, YY1, ZBTB21, ZFTRAF1, ZIC5, ZNF157, ZNF346, ZNF441, ZNF717, ZNF830, ZWILCH, ZWINT, ZYX

Column: EMS117746-supplement-Supplementary_Tables.xlsx-S_Table_2-Supplementary_Table_2_Screen_and_counter-screen_analysis_Epigenetic_hits_are_highlighted_in_bold
Caption: with up to 10 guides per gene (median number of sgRNAs per gene: 7) (**Supplementary Table 1**)
Genes (290): AIFM1, ANAPC11, ANAPC2, ANAPC4, ATP5F1A, BOP1, BRF1, BRF2, BUD31, CCT2, CCT4, CCT5, CDAN1, CDC123, CDC16, CDC27, CDC73, CENPN, CENPW, CHAF1B, CHCHD1, CLNS1A, CLTC, COPS5, CPSF1, CPSF2, CPSF6, CRCP, CSTF1, CTCF, DBR1, DCAF1, DDX39B, DDX56, DHX15, DIS3, DNAJA3, DUT, EAF1, ECD, EFTUD2, EIF1AD, EIF2S1, EIF3A, EIF4A3, EIF6, ELL, ERCC2, ESPL1, EXOSC4, FTSJ3, GINS3, GLRX5, GNL3, GPKOW, GTF2A2, GTF2B, GTF3C1, GTPBP4, HJURP, HNRNPH1, HNRNPK, HRAS, HSPA5, HSPA9, IARS1, IMP3, INTS4, INTS6, INTS8, IPO11, ISCU, KAT5, KAT8, KIF11, KIF18A, KPNB1, LSM2, LSM4, LSM7, LUC7L3, LYRM4, MAK16, MCL1, MCM6, MED21, MED30, MED6, MED8, MMS22L, MPHOSPH10, MRPL40, MRPL41, MRPS23, MYC, NAA38, NCAPD3, NCAPH2, NCBP2, NDUFB6, NIFK, NIP7, NKAP, NOC4L, NOP16, NOP2, NUDT21, NVL, ORC6, PAF1, PAFAH1B1, PAK1IP1, PCBP1, PCF11, PCNA, PDCD2, PES1, PFDN5, PHB1, PHB2, POLA2, POLE2, POLR1A, POLR1C, POLR2A, POLR2C, POLR2D, POLR2E, POLR2G, POLR2I, POLR2L, POLR3B, POLR3H, POLR3K, POP5, PPAN, PPIL2, PREB, PRELID1, PRPF19, PRPF6, PSMA1, PSMA2, PSMA5, PSMA7, PSMB4, PSMB7, PSMD11, PUF60, PWP2, RAD21, RAN, RBM22, RBM39, RBMX, RBX1, RCC1, RFC3, RFC5, RNF8, RNGTT, RPA1, RPAP1, RPAP2, RPF2, RPL10, RPL10A, RPL11, RPL12, RPL13, RPL13A, RPL14, RPL15, RPL17, RPL18, RPL18A, RPL19, RPL21, RPL23, RPL23A, RPL24, RPL26, RPL27, RPL27A, RPL29, RPL3, RPL30, RPL31, RPL32, RPL34, RPL35, RPL36, RPL36A, RPL36AL, RPL37, RPL37A, RPL4, RPL5, RPL6, RPL7, RPL7A, RPL7L1, RPL8, RPL9, RPN2, RPP21, RPS10, RPS11, RPS12, RPS13, RPS14, RPS15, RPS15A, RPS16, RPS17, RPS18, RPS19, RPS2, RPS20, RPS23, RPS25, RPS26, RPS27, RPS27A, RPS28, RPS29, RPS3, RPS3A, RPS4X, RPS5, RPS6, RPS7, RPS8, RPS9, RRM1, SF3A2, SF3A3, SF3B3, SHQ1, SKA3, SLC7A6OS, SLU7, SMC2, SNAPC1, SNAPC5, SNRNP25, SNRNP27, SNRPA1, SNRPC, SNRPD2, SNRPD3, SNU13, SOD1, SPDL1, SRP72, SRRM1, SRSF1, SRSF10, SRSF11, SRSF2, SRSF3, SRSF7, SSRP1, SSU72, TAF3, TAF5, TBL3, TCP1, TEX10, THOC2, TICRR, TIMELESS, TINF2, TIPIN, TONSL, TPT1, TSEN54, TSR1, TTF1, TUBB, TUBGCP4, TXNL4A, UBTF, UHRF1, UTP23, UTP4, VPS25, WDHD1, XRN2, YARS1

Column: EMS117746-supplement-Supplementary_Tables.xlsx-S_Table_2-Unnamed_4
Caption: with up to 10 guides per gene (median number of sgRNAs per gene: 7) (**Supplementary Table 1**)
Genes (180): AIFM1, ANAPC11, ANAPC2, ANAPC4, BOP1, BRF1, BRF2, CCT2, CCT4, CDAN1, CDC16, CHCHD1, CLNS1A, CLTC, COPS5, CPSF2, CPSF6, CRCP, DDX39B, DDX56, DHX15, DIS3, DUT, EAF1, EIF1AD, EIF4A3, EIF6, ELL, FTSJ3, GINS3, GLRX5, GPKOW, GTF3C1, HNRNPH1, HNRNPK, HSPA5, HSPA9, IARS1, IMP3, INTS6, KAT5, KPNB1, LSM2, MAK16, MCL1, MED30, MED8, MMS22L, MPHOSPH10, MRPL40, NAA38, NCBP2, NDUFB6, NIP7, NKAP, NOC4L, NOP16, NOP2, NUDT21, ORC6, PAFAH1B1, PAK1IP1, PCBP1, PDCD2, PHB1, PHB2, POLE2, POLR1C, POLR2C, POLR2D, POLR2E, POLR2I, POLR2L, POLR3B, POLR3K, POP5, PPAN, PREB, PSMA1, PSMA5, PSMB4, PSMB7, PSMD11, PUF60, RBM22, RBM39, RBMX, RBX1, RFC3, RFC5, RNF8, RNGTT, RPL10, RPL10A, RPL11, RPL12, RPL13, RPL13A, RPL15, RPL17, RPL18, RPL18A, RPL19, RPL23, RPL23A, RPL24, RPL26, RPL27, RPL27A, RPL3, RPL31, RPL32, RPL34, RPL35, RPL36, RPL36A, RPL37, RPL4, RPL5, RPL6, RPL7, RPL7A, RPL7L1, RPL8, RPL9, RPP21, RPS10, RPS11, RPS12, RPS14, RPS15, RPS15A, RPS16, RPS18, RPS19, RPS2, RPS25, RPS27, RPS3, RPS3A, RPS4X, RPS5, RPS6, RPS7, RPS8, RPS9, RRM1, SF3A3, SF3B3, SHQ1, SLU7, SNAPC5, SNRNP25, SNRPA1, SNRPC, SNRPD3, SOD1, SPDL1, SRP72, SRSF1, SRSF10, SRSF2, SSRP1, TAF3, TAF5, TBL3, TCP1, TEX10, THOC2, TICRR, TIPIN, TONSL, TPT1, TSR1, TUBGCP4, UHRF1, UTP23, UTP4, XRN2, YARS1
